Gene lists read by software from the paper's tables and supplementary files (Rummagene). Names were converted to human gene symbols, whatever the organism studied; row order is not kept.

Genes (81): TAGAP, IL2RA, IL12A, INAVA, IFI30, CENPO, PITPNM2, WWOX, PLEKHG5, IQCB1, ZMIZ1, FCRL1, CD86, CXCR5, MANBA, TIMMDC1, GALC, NPEPPS, SLC44A2, CDH3, PRDX5, LTBR, IQGAP1, IL22RA2, PHGDH, ELMO1, CYP24A1, RGS1, CTSH, TNFRSF1A, CD58, TSFM, SLC2A4RG, TYK2, MMEL1, ANKRD55, CARD11, IKZF3, MAPK1, AHI1, TNFAIP3, SP140, TNFSF14, ZC2HC1A, RGS14, SLC9A8, IKZF1, MAF, EOMES, CD6, VMP1, BACH2, FOXP1, STAT3, HHEX, JAZF1, NDFIP1, EPS15L1, TET2, STAT4, TREH, MAPK3, DKKL1, CLEC16A, PLEK, PXT1, CD40, VCAM1, TCF7, CCR4, RMI2, BCL10, IL7R, SLAMF7, DDAH1, TRAF3, ZFP36L1, AGBL2, EVI5, CD69, IRF8
Column: Data_Sheet_1.docx-0-Gene
Caption: mapping in the highly complex HLA region, were retrieved from the literature (Supplementary Table **1**)  Click here for additional data file

Genes (32): PDGFD, PCSK9, SORT1, LPL, APOB, LIPA, LDLR, KCNK5, HHIPL1, PLG, ZC3HC1, WDR12, SMG6, ABO, FLT1, IL6R, HDAC9, UBE2Z, MIA3, TRIB1, TCF21, PLPP3, CXCL12, SH2B3, PHACTR1, ANKS1A, ADAMTS7, JCAD, GUCY1A1, MRAS, EDNRA, ATP2B1
Column: Data_Sheet_1.docx-1-Gene_s
Caption: mapping in the highly complex HLA region, were retrieved from the literature (Supplementary Table **1**)  Click here for additional data file

Genes (7): TIMMDC1, MAPK1, CLEC16A, TET2, MANBA, IKZF1, VMP1
Column: fgene-09-00647.nxml--Gene
Caption: SH-SY5Y and Jurkat cells, respectively (Figure 2A). The circRNA analysis detected the presence of 5**3**  CircRNAs identified in Jurkat and SH-SY5Y cell lines within MS-associated genesTIMMDC1MANBATET2IKZF1CLEC16AVMP1MAPK1

Paper: PMC6304422
